Gene lists read by software from the paper's tables and supplementary files (Rummagene). Names were converted to human gene symbols, whatever the organism studied; row order is not kept.

Genes (355): CCR2, IDUA, MAPK8IP1, SIX1, PINK1, PCLO, CDK5R1, AGTPBP1, EFNB3, TCTN1, GRM1, GABRA2, CDC42BPB, GABRG2, CACNA1F, HTR2A, NKX6-1, STX7, RPS13, GLI3, MPZ, NPM3, STXBP1, SMARCD3, GABRA4, CLCN2, PPP2R2B, CREBBP, RUNX1T1, CORT, EP400, MAPK10, NLGN2, ARL13B, KCNMB3, CCR8, SERPINE2, NTRK1, SYNGAP1, JAK3, ESR1, UNC13A, PLCB1, PLXNA4, CDO1, CCN2, BDKRB2, NF1, CLIC4, NR4A2, DPM1, NEUROD1, BET1L, GRIN2D, OPRM1, MYO1E, FGF10, TCF7L1, BMP1, NGFR, CHMP3, KCNJ6, ELMO1, PPP2R3A, SCN11A, SLIT1, PIP5K1C, FMR1, GRIN2A, CACNA2D1, SLC1A3, GLI2, FOXD3, ARHGEF18, ERBB2, STX1B, ASNSD1, TYRP1, TNFRSF1B, P2RX3, PLXNB2, FZD3, LPAR1, LEPR, SHANK3, PAX3, TSC1, PDCD6IP, EMX2, CDX1, KIF2A, CTNS, MBD1, ARHGAP35, SHISA9, FKBP1B, SYT1, TET1, CACNA1B, GABRB2, GRIK2, HLA-DPA1, GRK6, SHANK1, MAP1B, GRIN1, GRIN2B, ATP1A4, EYA1, AVP, TNC, ASCL1, FOXC1, REST, DST, ASPM, NEFL, GPR143, NRN1, BCL11A, SRGN, SLC8A1, OTX2, CACNB4, TACR3, SNAPIN, ADAMTS20, KRAS, NMB, NTN1, ULK1, PTK2, MAPT, NCOR2, NOS3, LAMC1, KLHL17, ABHD6, BBS4, GABRG3, MECP2, WNT9B, PICK1, DLG4, LRP6, CDH5, ATP6V0D1, APP, PDE1B, IL6ST, SLC1A4, VAMP1, AFAP1L2, CNNM2, CDKN2C, RELN, ELAVL4, CSF1, DISC1, KCNA10, CNTFR, KCNJ5, TRPC5, LGI4, TBXT, RTL10, KCNJ4, NRXN1, STK11, ADCY5, TNR, UBE3A, VEGFD, KCNA5, GABRA5, GHRH, RUNX3, HAP1, P2RX4, WAC, UCP2, APC2, OTP, SEC31A, CCM2, SEMA3A, NACC1, INS, NLGN3, AXIN2, IL1RAPL1, GNAS, ACTR3, GALR2, SSTR2, CCR4, CAMK4, CACNA1S, PLP1, VPS33A, GABRA6, KIF4A, KCNH2, GNB2, RIMS2, NOTCH3, NCALD, ATP7B, NDUFAB1, UNC93B1, PSEN1, PAX2, CATSPERG, IFNG, DVL2, CHRNA7, SFXN5, CNGA3, NTRK2, MCF2, ITPR3, GAP43, NRP2, PKM, ALDH5A1, PLCB4, CCND1, DPYSL5, LMX1A, CASP12, TNFRSF21, HIC1, HOXB2, SPTBN1, MAOA, ZNF511, SNCG, KDM6A, GAD1, KCNC4, TIPARP, P2RX2, DMD, OPHN1, UQCRQ, EGFR, KAT2A, PTH1R, MSI1, SLC25A27, TNFSF11, WNT7A, L1CAM, KCNJ2, JPH4, PTEN, EP300, PRKAR2A, CLCN7, HIVEP2, PTPRC, FOXJ1, SLC6A4, KLF7, COPZ1, GDF7, SLC8A2, SPEF2, CLOCK, IL6, GCLM, GLRB, TGIF1, PRKCG, CHRNB2, PKP2, TEAD1, FOXP2, LRP2, CYP11B2, CSK, COPE, NCS1, CAMK2D, ID4, GPM6A, STRBP, AMIGO1, APOC2, ITPR1, RPL6, CRKL, GNPAT, NRGN, INPP4A, HSD17B7, PEX13, GRIK5, CNTN1, USP14, IFT88, COL9A3, CHRD, CPLX2, FTH1, EN1, HLA-DPB1, ATP6V1H, PRKD1, FERD3L, RBL1, SYT6, GAS6, GBX2, SLIT2, CASP6, WNT5A, SLC1A6, DAG1, EPHA5, CD40LG, BRS3, SFRP1, SCN8A, DNAH5, AFTPH, TRIM9, AP2S1, KCNMA1, MYO5A, TRNP1, TPP1, MT3, MCHR1, RYR2, CTNNA2, PRKCQ, FGFR2, E2F5, CDK5, CREB1, PER1, NPY1R, NEUROG2, SSTR1, SLC6A12, ESPL1, JMJD7, SYNRG, EN2, MYCBP2, KIT, GABRB3, YWHAZ, NKX6-2
Column: NIHMS1537448-supplement-SI_dataset_2.xlsx-SI_Dataset_S2_MAGMA-neural-gene-Unnamed_28
Caption: of 698 manually curated gene sets with a neural theme (subdivided into eight categories) (**Supplementary Dataset 2**)

Genes (346): KCNB1, VAC14, CACNB1, TAMALIN, PRKAR2B, CPLX1, TAAR1, KCNJ6, PHACTR1, CDKN1A, EN1, SEMA4D, EPM2A, TBL2, CSMD1, ZNF407, ROBO2, PYGO2, GABRB3, PDCD6, ECE1, GNPAT, DOC2A, PHOX2B, DRD2, GNAQ, CREB1, NTN1, CLCN6, GLUL, MAPK8IP3, VDAC1, PRNP, SLC6A6, KIF17, FTL, KCNJ3, TRPM5, ASTN1, GABRB2, CCR5, GRM3, AVPR1A, ARL6, ULK1, CACNA1G, IL2RG, PRKCE, FXYD1, PRKRA, FBLN1, BLOC1S6, ERCC2, EPHA5, LTBP1, AXIN1, DISC1, FASLG, P2RX5, HLA-DQA1, TYRO3, ITPR2, SLC25A19, MAP2K7, C22orf39, PIGT, SLC18A3, CACYBP, GAS6, CLN3, CSNK2A1, BRSK2, RORA, RAPH1, CBLN1, PLCB1, PRKCA, CDX1, HLA-DPB1, SRI, IRX5, GRM1, CXCL13, CLCNKA, L1CAM, C3AR1, CHD8, FYN, KIRREL3, POU3F2, NPPC, EIF4H, DOCK3, AVPR2, SCYL1, VAMP2, TNR, CLCN3, CRHR2, PALB2, SEMA3A, LAMA2, NMUR1, GSX2, PTEN, NEUROD2, TBCE, CANX, STXBP1, KCNJ1, CASP9, SLC6A1, BLZF1, TMEM107, PNOC, KCNMA1, NQO1, TRPM1, CACNG8, CSF1, ALOX5AP, GPI, GAD2, LAIR1, MECP2, NPY2R, MAPT, ARMC1, SALL1, LYST, RUNX3, IGF2R, AMOT, BST1, ABHD6, PRKCI, PDPK1, CDK5R1, LHX6, MAP3K14, GABRP, GRIN2B, OTX1, CHUK, TRPV4, GPR143, STX17, GRM4, NAB1, NLGN3, LMTK1, LBR, SLC25A4, NTSR1, KALRN, RGS4, FOLH1, PPP1R9B, KCNA6, SKOR2, NMBR, RELN, CACNG5, CLEC9A, NLGN4Y, SUFU, NOS1, CAMK2G, CTNND2, NR4A2, GNB1, CACNA1I, VEGFD, ATP1B1, PMP22, CHN2, NPHP1, ITPR1, DAB1, AP3B1, SLC17A5, ETV4, TTC3, SNCA, MIXL1, CACNA2D2, GABRB1, P2RX3, PTGS2, GRIN2D, DLGAP5, CLTA, ARFGEF2, HMX1, CHMP4A, KMT5B, GIMAP5, TTN, CTNNB1, LMX1B, B9D1, ATP6V1B1, RELB, ATR, PLN, DLG1, CALB2, TBXT, CRHR1, PTF1A, CTNNA2, EHMT1, NKX2-2, HMGA2, LMNB1, BCL2, UCHL5, PAX3, EPN2, OGA, PRAP1, GRIA1, SH2D3C, RAB3A, GRIN1, SNPH, APOC4, GABRA5, SMO, HTT, CACNA1E, HLA-DRB5, ADGRL3, CACNA1B, PLCB2, ATXN1, LLGL1, NOVA2, SLC8A3, NDN, STX1A, PALM, NRP1, CDK5R2, EPHA6, PITX2, PRKACB, ROBO3, NME1, ZFAND5, GABRG3, CACNA1A, UBE2V2, OGDH, PLXNB2, HIF1A, SLC1A2, COPG1, TXN2, RAB8B, DACH1, LDB1, NEFM, TSC2, VASP, AP5M1, RAB17, MCF2, ILK, NFIA, LEPR, REL, PICALM, MAP3K7, GNB3, MNX1, SLC6A4, ERBB3, MAPK8IP2, LAMB2, SLC6A13, KAT2A, EPS15, HTRA2, STX2, FLVCR1, CHRNB4, ALDOA, CDKN2D, G3BP1, GABRA4, KCNH3, MAG, PTPN9, SCFD2, NPC1, SYNGR1, ATAD1, YWHAE, CRKL, FN1, SCN4B, DPM2, KCNIP3, NLGN1, GLI3, ERF, NCKAP1, SLC18A2, GABRG2, GLDN, GFI1, KCNMB4, CENATAC, CREB3, CNTF, SHH, OPHN1, AKAP5, NTRK3, EIF4EBP2, CYFIP1, ING1, GRM5, BTN1A1, RTN4, SLC1A7, KCNJ5, SMAD4, PLAT, SLC1A3, ROPN1B, CUX2, NOTCH1, BDNF, EDN1, NPAS2, TSNARE1, EPHA4, PDZD4, ABLIM1, SLC17A7, BAG5, COPZ1, MYO6, VWF
Column: NIHMS1537448-supplement-SI_dataset_2.xlsx-SI_Dataset_S2_MAGMA-neural-gene-Unnamed_29
Caption: of 698 manually curated gene sets with a neural theme (subdivided into eight categories) (**Supplementary Dataset 2**)

Genes (332): OPRM1, CASP2, PLCB4, FOXF2, DLX1, ATM, MAP3K1, VCAN, SRCIN1, NUMB, VAMP2, CDON, FRS2, GLI1, PRKAR1B, DPM3, HTR2C, DBN1, SNAP25, VAMP8, TWIST1, BID, KCNIP1, CACNA2D1, HLA-DQA1, SETDB2, CTBP2, CBL, TCOF1, MAP4K2, SPESP1, MASP2, AVPR1B, ANAPC10, DYRK1A, MSTN, GRID2IP, INHBB, GABRB3, WNT5A, CACNA1H, PEX7, SEMA4C, SLC6A4, CACNG8, PMM2, PLPP3, CIITA, ITPR3, HLA-E, ADGRL1, SLC17A6, NLGN1, SH3GL2, HLA-DQA2, PTGS2, MYH10, CLCN2, AP3B1, NAPB, TRANK1, SEMA3A, CACNG2, PRKX, FHIP2A, ESR2, OTX2, B4GALT2, MEF2C, STX1A, COPG1, HTT, PRKCB, CACNA1C, FOXN4, PDLIM5, PAX6, MAN2B1, CCK, CD55, GABRR1, AGRN, CNR1, FGFR3, CCL2, PLA2G6, CACNA1A, KCNJ8, CSF1, SEZ6, SPOCK1, LEPR, SEC31A, MAPK8IP2, MEF2A, ST8SIA2, L1CAM, DISP1, BDNF, WNT4, LIG4, UNC13B, FOXP2, CNTN1, F2R, ITGB1, ASIC5, CKB, SFRP1, STIM1, EPHA7, NPR2, GPHN, H1-4, P2RX7, OGDH, EGFR, KCNC1, PPIA, GNAO1, FXYD3, TRIM17, PER3, HES1, CREB3L1, NPY, RIMBP2, NAB2, RBFOX2, SIX2, SMO, STK25, CNTF, PTPRD, PRKCZ, PPT1, NGF, NTRK2, EDNRA, AVP, CACNA1B, LRP4, NEUROG1, MYO6, EPN2, EYA1, TFAP2A, KDM2B, PRKACB, ITPR1, CLTC, ITM2C, NPY5R, GRIN2A, GNB1L, TMED3, ICAM5, STXBP1, MBP, CARF, SLC6A3, KCNH4, GGA2, HERC1, ASPH, HEBP2, CCR6, RET, CSF3, LDB1, ITGA3, IL4, NFIB, HOMER3, HHEX, CACNG7, SGIP1, HSF1, TMED10, FOXO3, CACNA1G, CACNB2, CHP2, CLCN7, SOX2, DYNLL2, AVPR1A, POMC, PLCB2, UQCRQ, GNB4, PAFAH1B1, DBH, GABRA6, LRP6, SLC6A7, FGF18, C5AR1, POU3F3, KCNJ4, CCN2, FCGR1A, PHACTR4, GNAI1, AP3M1, GABRB2, SYNGAP1, EDN2, MECP2, ZNF423, KCNA7, CPLX3, KCNJ6, GSK3B, XCL1, LGI1, PLCB3, SDHA, RYR1, TMEM116, VAX2, LTBP3, MSI1, PFDN1, HIP1, CACNA2D3, VDAC2, RAB3A, MAP2K1, FZD6, CYP17A1, GRIN2B, SMCO1, SIX1, PALM, GCK, GRIK2, GRM7, POU3F1, LRP8, ERBB3, CLCNKB, FGFR1, NRAS, ATR, PPARGC1A, GJB1, CTSK, NOTCH1, NDEL1, GRM5, NPFFR2, ATP1B2, GATAD2A, HAND2, GRID2, DLAT, IFT57, HEXA, HOXB2, TXN2, BARHL1, PPP1CA, UCHL1, EPHB2, BRSK2, GRM2, ADGRG1, SMARCA1, MNX1, NDUFS4, PTK6, PICK1, NEUROD1, NCAM1, OMD, SCN5A, LACRT, SYNDIG1, NOTCH3, BBS1, SNCA, LIF, GALC, GOT1, TH, TNFSF10, PREX2, KIF26A, ZIC2, DLG2, LSAMP, GAK, CACNG4, TRDN, G3BP2, NR4A2, MAPK8IP1, PHF7, SLC18A2, CNTFR, KAT6A, CAMK2A, HIF1A, SYN1, CD207, PRNP, RAPSN, CHMP4B, ANKRD11, GAS6, EPHA4, ATP2B3, FUOM, EPHA8, GREM1, ARHGAP35, SLC26A8, ACE, PTEN, CDKN1B, P2RY11, TFAP2D, GABRP, GALR1, KCNIP2, CAMK4, CCKAR, CHM, CHUK, GSDME, PPP1R9A
Column: NIHMS1537448-supplement-SI_dataset_2.xlsx-SI_Dataset_S2_MAGMA-neural-gene-Unnamed_30
Caption: of 698 manually curated gene sets with a neural theme (subdivided into eight categories) (**Supplementary Dataset 2**)

Genes (333): VAMP1, DAB2IP, SMO, NUMBL, HTR1A, CRIPTO, KCNJ6, BBS2, BMI1, ARHGAP31, CAPN10, NKX2-8, STON2, SYN2, GBX2, CEND1, IFT57, HTT, CACNA1G, DTNBP1, TNC, EDN3, RELN, CARF, CNIH3, KCNA1, PPP1CA, TLR8, CCDC172, P2RX2, CLCN3, AXL, MTMR2, PTGS2, EGR1, FGFR2, ALG3, CACNA1B, ATOH1, SLITRK5, DHCR24, OPHN1, PLCG2, CP, BCHE, EPHA8, PLXND1, PITPNA, HPS6, SEMA4D, NPFF, CCDC47, DRD1, NTRK2, P2RX1, DHCR7, YWHAH, FCHO1, PRKCZ, MECP2, HERC1, OPRL1, RAB27A, MN1, LEF1, KDM7A, PROKR1, ATP1B3, GABRD, UNC79, NECAP1, LYN, TRAPPC2, PRKCG, SORT1, CSF1R, CAPRIN1, SMAD1, CNTN4, HOMER2, HLA-DQA2, GRM5, LIG4, GLI2, CDON, GDI1, GRIN1, ING1, HMOX1, RAP2A, NTRK3, GABRR2, PPM1M, CCR7, PPP1CC, PAFAH1B1, EPHB1, PLCB3, NRL, PAK4, CD160, KRABD4, ARC, PLCB4, DRD2, KCNH5, TPCN1, FOXD4L1, MYO7A, MMP9, CADPS, ZIC2, SPTBN1, PRKN, P2RX5, KCNC2, GNB5, TACR1, SHANK1, LRRC4B, DOC2A, SUCLA2, LMTK1, PLXNB2, KCNJ8, NLGN4X, SCARB2, RAF1, BEST1, VDAC1, FGF1, NIPBL, POR, NFIX, PSEN1, GATAD2A, B2M, RALA, GBF1, NEUROD2, KCNJ5, GRM6, FZD3, FDFT1, OTX1, FGF22, CACNA1H, C5AR2, GPM6A, CTLA4, ESR2, HTR3A, KITLG, CCL3, LDB1, MED1, HCST, CACNA1S, CYP26A1, CLTA, CHAMP1, ROR2, HTR6, SOX3, TPP1, DLC1, CTNNB1, MAD2L2, TGIF1, E2F5, NF1, LDLRAP1, TRIP12, SEMA3F, ZEB2, POU3F2, GGA3, PRDM1, TDO2, RIMS1, PFDN5, VAMP4, NDST1, GNAI2, SOD1, GABRR1, CASP3, SLIT2, OTC, TSC2, CACNA2D3, COL2A1, GJA1, DPYSL4, TYRP1, IL6ST, CACNB3, PAX7, CACNB1, KDM6A, GAP43, UCHL3, CDKN2C, LRRN4, LRRTM1, PDGFB, DLG1, ALDH1A2, ASIC4, DPCD, PTEN, LHX1, STX3, HTR2B, ERCC8, ZNF165, CHMP4C, CREB3L2, ECHS1, ATP1B1, CIT, EPHA2, EPS15, CHP1, DDX1, FES, NLGN1, ITGB1BP1, CCL2, TACR2, ATG14, NDUFS4, KCNJ11, KCNA10, TCOF1, JMJD7-PLA2G4B, MYO6, CAMK2A, NPBWR1, SPP1, MME, MYH10, TBX1, COL11A1, PRKACB, CLIC2, PI4K2A, GRIN2B, SEMA4F, HRAS, PTK2, OPRD1, SLIT1, NPY1R, FRS2, DYNC1H1, CACNG7, CCKBR, VANGL2, NEDD4, SOX10, COMT, HSD17B2, CACNA1E, HLA-DQB1, CCR10, GHRH, PTK7, FGF8, FOXA2, SALL3, COL1A1, PRSS12, PTPN4, GCG, CADPS2, LRRC26, FYN, MDK, NR4A2, CYP17A1, PLA2G6, ZNF335, CDK5R1, PCSK6, WNT7A, SPN, CACNA2D2, PPIF, FZD9, CTSF, NLRP1, CASK, DLG4, HOXA1, BSN, CLCN7, ATP6V0A1, MT3, SLC6A8, GRM7, BLOC1S4, NRXN1, HLA-F, CHERP, CACNG6, WNT3A, NGFR, PHC1, MREG, SFRP2, NPC1, EDEM1, KCNAB1, SLC18A2, ITPK1, GHR, GSK3B, STX1A, SYN1, GABRB3, NGF, GABRB1, RAVER1, DCX, CCKAR, MAOA, GRID2, CAMKK1, HLA-A, EPHB3, VTI1A, PDE1B
Column: NIHMS1537448-supplement-SI_dataset_2.xlsx-SI_Dataset_S2_MAGMA-neural-gene-Unnamed_31
Caption: of 698 manually curated gene sets with a neural theme (subdivided into eight categories) (**Supplementary Dataset 2**)

Genes (323): NF1, PIK3CG, MYD88, CREM, KCNAB2, GHRL, NTF3, CBLN2, SVOP, SEZ6, IL6, S100B, PICALM, DMD, KCNB1, CACNB2, KCNJ9, NPY2R, HOXB8, ATP5F1B, FGF2, SCN3B, IL1RAPL1, ADIPOQ, MOV10, TYROBP, NRTN, BMP1, GABRR2, PORCN, GABRD, HTR1B, YWHAG, HLA-G, SOD2, TERT, GRM7, PLCB1, STEEP1, ARHGAP40, HOXA1, MTMR2, OPRM1, ARHGAP32, HLA-DQB1, NALCN, GNAI3, SFRP4, NOS1, SRPK2, DAXX, ITPR1, BHLHE22, GABRB2, VAMP8, NPR2, RAB3A, BBS4, NUMB, EFNB1, HSPG2, NRCAM, MAP4K1, DLG1, ATP11A, BCL2, CREB3L3, LRP4, SUGP1, PFN1, CDC45, ID4, RUBCN, RGMA, MUSK, GAB1, CNTN2, ACER1, TRPM4, GABRB3, CBLN1, TFAP2D, DDR2, TWF2, RAB8A, MAGED1, UNC13A, OPRK1, IBTK, CAMK1, CCR8, PFN2, SLC6A9, FZD3, PNLIPRP3, EPHB1, GRIN1, CLN3, SYP, LIN7A, FAIM2, MNX1, ARX, TULP3, SLC30A1, RASGRF1, HCRT, GABARAPL2, OLFM1, EPHA7, KCNH6, CNGB1, DISC1, DRD2, LDB1, TRPV1, NEFM, VASP, BCCIP, HLA-DQB2, FOXP2, FOXD4L3, CACNA2D3, PPP1CC, NPBWR2, CSK, CACNG8, RIMS1, SETD2, TRAFD1, GBF1, CLCN1, EDEM2, COL2A1, PTK2, HOXC10, GRID2, S1PR1, CUL3, VEGFA, MBP, TGFB1, NRDC, BACE2, LMX1B, CELSR3, IFT57, GNAS, OTOF, NAIP, C8orf44-SGK3, SLC16A5, CDK5R2, CALCR, NQO1, SHH, ARHGEF1, PPP1R14C, GNS, STXBP1, SRGAP2, GPR83, ASIC4, INHBB, FGFR1, SEMA4C, UBE2V2, CAMK2B, GSC, SDC2, ZMYND11, CYP17A1, KCNN2, AP3D1, COL1A1, ABCB1, SEC31A, SEC13, KCNC3, HAP1, CTSK, DRD1, CCKBR, NEIL3, LASP1, NECAP1, EDNRA, MKKS, EIF4G1, RARB, PRKN, OPRD1, STX4, KRAS, FGFR2, CHRNA1, ATP2A1, CACNA2D2, CATSPERB, RET, NSG1, RGS14, GDNF, TP53BP2, PTEN, CHMP5, CNIH2, HRAS, ATXN1, LRP2, GJA5, BASP1, SLC6A3, FAM162A, PSEN1, GLRA1, ATP1B2, HLA-B, GTF2IRD1, ITGAV, BLOC1S5, MECP2, XRCC6, CD207, ATG7, FCGR1A, FGF19, MAP6, PRKAR2B, GRIN2C, IQSEC2, CACNA1C, NTRK2, CALCRL, PENK, CD247, ATP1A3, CYBA, PAOX, SNAP25, SOX9, FEN1, BRAF, LHX5, PRKAR1B, STAT2, SLC18A3, DNMT3A, SLC8A1, PRKG1, PPARD, GRIK3, YBX1, NEK6, NPAS3, CACNB4, PTPRO, PIP5K1C, UTS2R, PDGFRB, SCAMP5, DNM1, PLP1, DRD3, HDAC2, LEF1, CLTB, RPS4X, GRIN2B, GNG10, NOS2, GLRA3, ZNF184, TRAF6, SLC11A2, PLEKHA1, PPARG, LDLRAP1, CHRD, HTT, HSD17B2, BAD, CPLX4, CFL1, MYO5A, SYT1, KCNJ6, IL10, GLO1, GABBR2, GABRG2, HOMER1, PDE2A, COL10A1, TFAP2A, SLC6A1, GRIA1, ATF2, PAFAH1B1, GIP, CDKN1A, CP, SMAD9, HNRNPF, CHD7, MINK1, SLIT2, NAPA, EPHB2, GFAP, CADM1, FMR1, ERBB4, PDCD1, NOG, PKD1, TNF, LIMK1, OTX2, PLN, NKX2-2, KCNJ13, GSTO1
Column: NIHMS1537448-supplement-SI_dataset_2.xlsx-SI_Dataset_S2_MAGMA-neural-gene-Unnamed_32
Caption: of 698 manually curated gene sets with a neural theme (subdivided into eight categories) (**Supplementary Dataset 2**)

Genes (322): SCFD1, CNTF, RIMS1, GRIA2, SEMA3C, FOXC1, KCNA1, GAP43, GRIN2D, FAIM2, EFNB2, SYT4, DCAF6, CCR5, PLXNB2, ATG7, HESX1, OXT, NSMF, ICA1, DRD3, ARTN, MYO5A, NR2E1, LZTS1, TXN, EVC, CHD7, SLC6A3, IGF2, CCL2, KLHL1, MYH10, SNAP23, ATF2, NCKIPSD, GLI3, NOS1, SERPINE2, MID1, GRIN2A, ITGB1, CALM3, S1PR1, CDIPT, HSF1, CACNA1D, PRLHR, NTRK2, HMBS, CAMK4, NAPA, HOXD9, PMP22, HBA2, INA, KLK6, PTPN4, SLC6A11, HCN3, MAPT, PDE10A, NPC1, RYR3, OTX2, MARCKS, SHANK1, CACNB1, GNAO1, KCNH7, HCRTR1, HSPA4, CREB3L4, CNTN1, SORCS3, SRGAP2C, FGF8, SLC29A1, SLC25A12, GRM8, HOXD10, GRHL2, CRHR1, REV3L, KCNAB3, NEDD4L, PAX6, STK4, CLDN11, GLRA1, NLGN3, SNAP25, PTPRS, UNC13A, UCHL1, OPHN1, UACA, ZMPSTE24, CHMP6, ZKSCAN8, BCL2A1, AKAP6, FOXD4L4, LAMA2, BCHE, CAP1, NPY5R, NRP1, WFS1, HTR1D, HLA-C, HSP90AB1, DLX1, CDON, SHANK3, HOXA2, KCNJ6, ALX1, NCKAP1L, LGI1, TNFRSF21, LEPR, ITSN1, PITX3, CACNG7, EPM2A, NPBWR1, CD36, PTPRO, TFAP2A, PPRC1, GNAZ, SNAI2, PPP2R2C, IL6ST, POU1F1, CRHBP, RAB35, DCTN1, KDM2B, HIF1A, EIF2AK3, TENM4, IL12B, PLA2G1B, CLIC3, PNLIP, MC5R, BBC3, E2F1, LMTK2, IDUA, PLCB1, GRB2, ATP5F1C, LMX1A, PPP1R1B, CDKL5, GFI1, LRRTM4, CYBB, LCE1D, PTGS2, RUNX3, NOS3, RASA1, HES3, GNAS, LHX6, GLRA2, FOXA2, SRC, HMX2, SGPL1, EXT1, BCAT2, KCNJ14, GPX4, MLPH, MAPK8IP2, CLCN2, PRKCG, TSC1, DLG2, SLC1A3, HOMER1, NCDN, PDGFRB, PEX7, CNTN2, CPLX3, DRD2, GNG11, TSNARE1, P2RX7, OPRL1, KCNC4, HLA-DRA, UBE2C, ATP1B2, CRYBB2, SREBF2, HRH2, NPR3, KCNJ8, NEDD4, RGMA, CAMK1, DNM2, EPHB3, ELL3, KMT2B, GABRB3, CD44, CATSPER1, ADGRG1, TPPP, GGA1, BMP4, POMK, FEZF2, HNF1B, PAX3, PAK1, CYP51A1, DLGAP2, CTNNA2, WNT5A, HIP1R, RASGRF2, GFRA1, ITPR2, ATPAF1, SGIP1, SYNJ1, HRH3, ITPR1, NRG1, LYN, ERBB3, CHST11, AGRN, CREBBP, NRXN1, KCNC1, CALCRL, CDKN1B, STX1A, ATP2A2, PMEL, CACNB3, SHH, SCN1A, CTSC, PLAT, RGS10, NFKB1, SLC17A7, GFRA3, PPP3CA, ARSG, MAP6, BTNL2, COL2A1, DCLRE1C, AFF2, FGF7, YWHAB, DNM3, SNCA, CALY, VCL, HLA-DQB2, SYN1, DPYSL2, NPY4R, EGFR, MMP24, VAMP8, AGTPBP1, EDEM3, NKX6-1, C1QA, TNFRSF12A, KLC2, ZNF827, BBS1, CLDN5, HRH1, NTN1, GABRE, CELSR3, POLRMT, RFX4, A2M, NGFR, CLTC, KCNAB1, NOX4, KCNJ10, ZFYVE26, SYPL1, STRA6, CHRNA2, CCND2, EPHB2, OTC, DEDD, PLXNA3, COL11A1, STX11, GRIK5, COPG2, TNFRSF1A, ARHGEF3, SCN1B, SCRIB, IQSEC2, PKD1, SCT, NRGN, TP73
Column: NIHMS1537448-supplement-SI_dataset_2.xlsx-SI_Dataset_S2_MAGMA-neural-gene-Unnamed_33
Caption: of 698 manually curated gene sets with a neural theme (subdivided into eight categories) (**Supplementary Dataset 2**)

Genes (311): SPR, GNG12, LMTK1, ZSCAN9, TYROBP, SNAP23, CHRNA3, WNT7A, DUSP1, COL11A2, HSPA8, B4GALT2, LDLRAP1, HLA-DPA1, NTSR2, ITPR2, NOLC1, CLCN3, ITPK1, GRIN3A, MED12, GDF7, SNAP25, ZIC2, CACNA2D2, BBS2, SMO, GSK3B, PEX5, CANX, RPS6KA1, SLC6A12, SNCAIP, DDI2, OPRD1, P2RX3, FRMPD4, HRH2, KCNB1, GBX2, VAMP1, ITGA6, PRCP, HCN2, DRD4, TNFRSF1A, NR2E1, PCDHB5, HOXA1, GRHL2, TFAP2B, NTRK3, HSD11B2, MAP1A, WNT3A, NUMBL, EPHA4, FOXB1, CSRNP1, PDGFRA, DDX11, TSC2, EEF1A2, DLGAP1, NKX6-1, CACNB4, PAWR, HPS6, SMC5, EGFR, SLC6A1, ATF5, TCF3, SPTBN4, FOXD4L6, LHX5, PLPPR4, EYA1, SHANK2, AGTPBP1, DYNC1H1, NLGN3, CATSPER2, P2RY1, CREB5, VDAC1, SLC6A9, KCNH8, OPRM1, KCNJ9, PANX2, SAR1B, PITX2, HOXD10, PLA2G4A, TXNRD1, EPS8, PAK3, HLA-DRB1, DDX20, STX5, BCL2A1, BATF3, RGS10, IL13, LYPD1, RYR1, GFRA2, HTR3A, TRPV2, SLC1A3, SLIT2, CBLN1, SKI, DLG1, DLG4, PRKACA, CNR1, CACNG6, CAP2, UNC13B, DLX2, NAGLU, TMED7, KCNC2, SNCB, UBE2V2, SYN2, HTR1E, LRP4, EPHB3, PRF1, ILK, CCR1, SOX1, CSTB, NEUROG2, CEP19, HSPB1, NRCAM, KCNJ16, NOVA1, RNF123, GABRD, PPT1, PRKCG, CHRD, CP, CAMK2A, TNFRSF12A, TYRP1, ATP2B2, CC2D2A, PHOX2B, CCKAR, FGFR1, RPS6KA5, P2RX1, PTK2, CHMP7, PIGT, HUWE1, SH3GL2, DDHD2, GFRA1, GCLM, BMP5, CELF4, NGEF, NPS, F2R, FUT8, TNIK, CDKN2C, SNAPIN, MARK1, SYT1, TP53, NSF, NFKB2, NOG, FOXJ1, GABRG1, CUX1, SIT1, GRIA3, PFDN1, CCK, MTOR, PTEN, RAB3A, GLRA2, ATXN1L, NLGN1, HSF2, KCNA2, TNFRSF1B, CDK5, PITX1, OXT, MAP1B, SLC4A11, EGR1, PKD2, HMOX1, GNAQ, ELANE, PAX6, TGFB1, NOS1, GRIN2B, NDUFS4, CACNA1E, FOXD3, FYN, GABRA2, HCRTR2, CAPRIN1, GRIN1, CLTCL1, RFX3, IL1R1, LAMC1, OSTM1, SRI, CRYBB2, MCHR1, SNCG, ASPM, FOXA2, HPRT1, ZDHHC5, SCN8A, GNA11, LRP6, LPAR1, GLRB, MSS51, NDEL1, SMARCC1, OLFM2, OTX1, FZD6, CD47, SLC17A6, TENM4, AKAP7, DACT1, CSNK2A1, KCND1, PRRX2, NPY1R, MBP, TRDN, HOXB1, NTSR1, AP3D1, SLC8A1, HBB, FGF8, ERO1A, GOLGB1, PRKCZ, LMAN1, FIG4, HLA-DRA, HSPG2, CCL3, YWHAE, OSER1, POU4F2, PPP1R9B, ATP2A3, SLC8A2, ERC1, NAPA, PRKACB, PLA2G6, ARHGAP35, OTC, MAP2K1, CAMK2B, NTRK2, EMX2, UNC5B, PHEX, HYDIN, EPN2, PLXNA3, MAPT, ARHGEF9, BMAL1, CELSR2, ERBB2, KAT6B, CRHR1, ARC, PLAT, COL11A1, DRD3, MYO6, KCNJ11, PEG10, MEIG1, CACNB2, KCNIP3, ITPR3, BCL2L1, CEND1, SLC1A2, CD55
Column: NIHMS1537448-supplement-SI_dataset_2.xlsx-SI_Dataset_S2_MAGMA-neural-gene-Unnamed_34
Caption: of 698 manually curated gene sets with a neural theme (subdivided into eight categories) (**Supplementary Dataset 2**)

Genes (313): MEST, LMX1A, DMBT1, FAAH, GBF1, GRIA4, KRAS, TAL2, PLK2, CCL4, TSHR, GNG13, KCNQ2, NEDD4, VLDLR, PDC, TWIST1, NTRK2, ATF2, CACNB3, NME5, DLL3, OMG, FGF13, ID4, PLAUR, DISC1, DRD1, TP53BP2, TLR9, CCKAR, QDPR, PARK7, PLCG2, GRM7, PTPRN2, FKBP1A, BCL11A, ARX, PIP5K1C, KCNJ12, UCK2, FXYD1, TMEM163, ABCC8, EPHB4, KCND2, SCRIB, SLC8A3, ERBB3, GTPBP3, ATP7A, HTR1B, CREB1, HRAS, RPS6KA2, HNRNPH2, SLC8A1, CPLX1, FZD3, PRKCB, PTEN, PDPK1, CITED2, MKI67, ANKRD11, RYR2, GLI3, ULK2, PRKG1, VGF, KCNA3, FGF8, PGRMC1, COL11A2, PTPN11, NSMF, UQCRQ, PROX1, CDH8, TGFB2, GFRA4, ATP2B1, HOXA2, KCNK1, PSAP, CDKN1C, MAP2K1, ISL1, ROBO1, CCDC160, LRRK2, BIRC2, BMP7, RBM22, SLC6A13, SARM1, CATSPER1, MECP2, SRGAP2, FGFR1, GRIN3A, TGFB1, SRC, DCDC2, HTT, CCR3, SOX4, DDC, ARID5B, RAC1, BCR, GPRASP1, CACNG2, DICER1, PRKCA, EPHA7, GANAB, CRHBP, CTBP2, LHX5, STXBP1, GNAS, ITGA8, NR6A1, CHRNA4, KCNQ1, STIM2, SPP1, ZBTB46, AP1S2, KIT, SMAD1, NPY2R, NACC1, NALCN, ITPR3, VEGFA, SLC17A6, GRM5, MAPK8IP2, HLA-DRB1, KMT2C, MAP1B, RET, S1PR2, SYNGAP1, CLCN7, KLF2, KIF26A, SOX8, KCNB2, TMED9, PAX7, TNC, PLAT, CAMK1, S1PR3, XBP1, GRPR, SCN2A, CAMK2D, ELOA, CLINT1, NOTCH1, MARCKS, EPHA4, FFAR1, LRMDA, MED1, FOXD4L5, PHYH, TRPV2, PUF60, PITX2, PSEN1, OXT, EGR3, AP3M1, NR4A2, SIX4, CHD1L, NRXN1, MAP2K2, VAMP3, VPS13A, RAF1, GABRE, NEUROD1, POMGNT1, CYP17A1, CREBBP, CCKBR, MSI1, PPT1, SNAP25, GABBR1, PDLIM5, IGHMBP2, AP3D1, CD274, LUZP1, GPR143, GRIN3B, DLX1, CRHR2, SCN8A, XRCC6, HOXB2, DLX5, EFNB1, HES3, OTOF, VAMP8, TEAD2, CCK, NMUR2, HTR6, SYT4, CTNNA2, P2RX1, POR, ASNS, GRM4, GLRB, SSTR1, WASF1, NEK1, PLXNA2, MYBBP1A, CDKN2C, IL15, VAMP2, CNTN2, HTR1F, SHANK2, GAD1, PRKAB1, STX12, PTK7, COPZ2, HLA-DPB1, SLC2A1, SHANK1, SYN3, MAP6, CANX, F2RL1, CLIC4, LDLRAP1, EGR1, P2RX3, CACNA1F, TP73, AKAP6, TNF, PPT2, JPH1, JUN, B3GALT2, NLGN1, PAK3, CDKN2D, ENAH, CRX, SLC6A3, NSG2, BDNF, BBS4, GABRG2, CAMK2A, IL6, GPR37, PLCB4, UCN, DTNBP1, CATSPERD, MATN2, SLC17A7, SNCA, EFNA3, SYN1, UNC5B, KCNC3, OPHN1, SCN1B, GBX2, BCL11B, IGF2R, MAP4K3, HGF, MUC5B, MELK, NOS1, RARB, S100B, PHB1, SOX9, MICU1, GNAQ, FGF10, CSF1, KCNJ10, DBNL, KCNN2, CASP3, GRIA1, PDE1B, PRKACB, MTMR2, P2RX7, EFNB3, FBLN1
Column: NIHMS1537448-supplement-SI_dataset_2.xlsx-SI_Dataset_S2_MAGMA-neural-gene-Unnamed_35
Caption: of 698 manually curated gene sets with a neural theme (subdivided into eight categories) (**Supplementary Dataset 2**)

Genes (303): MSX1, LAMA5, JPH2, PROX1, RPS6KA3, HCN1, ATP7B, MAPK7, RAF1, ZNF391, GABRG3, EIF4EBP2, NUP50, OPRD1, POMC, AP1M1, WIPI1, FXYD1, KCNJ11, PTGFRN, P2RX3, VAMP3, CEND1, BRAF, TFAP2A, NIPBL, HP, GABRG1, STRN, LHX6, CREBBP, PLXNA2, KNDC1, MGARP, SNAP29, RYR1, FOXD3, CCR2, BEND7, RAD23B, NTRK3, CRKL, DTNBP1, F3, KCNMA1, IL6, LYST, NR2E1, MAPK8IP2, SLC8A3, KAT2A, LAMB2, NAPA, FRS2, TTC3, IKBKB, ALDH5A1, OPHN1, GALC, PFDN5, PLXNA3, CASP6, SALL1, PRKACG, TNF, HTR2B, GFAP, RIN1, ROBO1, SEMA3A, CRYBB2, ZEB2, BRS3, EDN1, ZNF746, DRD1, SLC1A2, MARCKS, PFN2, MARK2, DNAJC5, CAMK4, TRPV1, CPLX2, RORA, ERC2, CHRNA5, PRDM8, CPLX1, LMO4, OBSL1, ITPKA, TRPC1, CYP19A1, HOMER1, TM6SF2, MBP, PTPRE, UNC13A, FGFR1, P2RX7, RPS27A, GNG2, SEMA3F, DLX6, PTGER1, TMED9, CNTNAP1, ISL1, GUCY2C, SYT5, SHANK1, DHCR7, MATN4, CD72, OPRM1, SSTR2, CCKBR, HCRTR2, BCL11A, PLPPR4, MCPH1, AXIN1, YWHAH, WNT5A, ZMYND11, F2R, IL17A, KCNJ13, ILF3, BLOC1S6, VEGFA, SNPH, CTF1, MAPK1, ARNT2, PAFAH1B1, CCNT1, GRIN3B, MT1H, ADD2, ILK, SRC, CACNB4, KCNC4, SPOCK1, SOX2, AFTPH, HLA-DQA1, SYT1, NLGN4X, BHMT, FOXO3, DLX2, GABBR2, CFL1, CD207, TWIST2, DRD2, NEUROD2, B4GALT5, JAK2, LEF1, KCND3, RGS14, CCL5, NGFR, ERBB3, STAT1, CCDC160, RYR3, PRPH2, SLC25A5, INPP4A, SLC6A4, EFNB2, DNM2, RELN, LAMC1, GRIA2, NRN1, EPHB6, GAD2, NRCAM, MAP1B, HLA-A, PLXNB2, MYH10, SKAP2, M6PR, CTNNA2, IL6R, PTPRC, SLC18A1, TPP1, RAB3A, ATF1, SNAP23, BDNF, CTSC, VEGFC, CTNND2, KCNQ2, GNB5, TPCN2, CCL2, FEZF2, TAAR1, POU4F1, SOX10, PHYH, SLC6A1, NFKB2, CSK, KCNK2, PLAT, GFRA1, CACNA2D2, FGF9, CLIC5, NPY1R, NLGN3, CDK5RAP2, EN1, FBXO5, MKI67, ITGB8, RARB, KCNC1, CACNG3, SYNGAP1, EPHA4, NPTN, CACNA1G, DAB1, MAP2K1, PAQR8, CDO1, KIDINS220, USP14, FGF2, KLK8, KIF17, SHANK3, FZD3, SCN2B, TRPM1, UBR1, GABRA5, CLTA, SCN8A, KCNA4, FTCDNL1, MGAT2, KMT2E, POU1F1, MMP9, HPS4, FOXC2, LRRN3, HTR2C, SORCS2, KDM6A, ICOS, SRD5A3, CATSPER3, CCL3, ZZEF1, RAB3GAP1, IL34, GFPT1, TRAF6, UBE3A, GPX1, CCR5, CRHR1, PSEN1, HSF1, OTOF, GPC1, GRB2, ATP2B2, PIK3R2, OTP, WDR19, SNCA, HSP90AB1, SOCS7, CRIPTO, GSN, TCF7L1, MAP2, PLSCR3, HOXB1, CHRNA7, TAC1, PRKCB, GNB1, TRDN, CAMK2B, IMPA1, FXYD3, SMAD5
Column: NIHMS1537448-supplement-SI_dataset_2.xlsx-SI_Dataset_S2_MAGMA-neural-gene-Unnamed_36
Caption: of 698 manually curated gene sets with a neural theme (subdivided into eight categories) (**Supplementary Dataset 2**)

Genes (292): ESR2, CDNF, PER3, SLC17A8, COMMD3, PRKAR1A, ALX1, KCNJ12, FXYD3, RPL21, PLP1, GNB2, UNC13B, ELP1, SFTPC, KCNMB4, ATP2B3, PSD, MAPK10, RAB3A, CLDN3, RYR2, OLFM3, CACNA1H, IRAK1, NPTN, TACR1, BID, SNPH, F2R, KCNAB2, EDN2, SRBD1, SYN3, HRAS, CASP9, KCNJ6, ACTR2, NRDC, STXBP1, YES1, GABRP, XCL1, GNG3, NDN, STRN, PPARG, MTPN, TMED9, TRANK1, SCN8A, JUN, CHRNA6, LRP8, DKK1, MYO1E, OVOL2, CACNA1S, DRD2, SKI, INHBA, FOXB1, SLC6A2, SGIP1, MAPK3, MDFI, MAPT, GRIK2, NREP, F7, PCDHB14, STK17B, KLC3, PROC, GBX2, SPEF2, ATP1A1, GHRL, CLIC6, S100PBP, SFRP1, NECAP2, RARG, TAF13, CHRNA7, KCNQ3, FOXA2, TNFRSF11A, GFAP, CCR1, FES, CEBPA, SLC18A2, ST8SIA4, ADGRL1, GFPT2, NT5E, SYT3, JPH3, PICK1, SHANK2, DLGAP3, ARX, NEDD4L, PPARD, TLR2, GABRG2, THRA, IDO1, AP4M1, POU3F2, RPS3, VASP, CATSPER4, CD247, NLGN2, ANP32B, DMP1, RELN, SLC8A2, LIAS, TP53BP2, CRKL, ANAPC2, AFTPH, HLA-B, SLC6A11, SOX2, CGA, CACNG2, CAV1, ITPR3, GABBR1, GLI2, TNR, SYN1, CHD7, CNTNAP2, RPL38, PSEN1, S1PR1, SLC4A4, NFIX, MC2R, LEP, GRIA2, HTR6, ERBB3, S100A10, C3, KIF2A, GDPD5, KCNC2, P2RX7, RAB3D, AMIGO1, CNGB1, PTPRG, DPP4, LDLR, LHX6, KCNE1, MEST, SUCO, RPS6KA6, NRXN1, NR2E1, ARHGAP35, KIF1A, GSDME, BAIAP2, NPFFR1, KCND1, ITGAV, HAPLN1, OMG, RYR1, CHRM1, RND3, CLTB, CACNA2D2, BRD2, PAQR9, SLC12A6, PPP1R1B, MAGOH, CDC42, OPRK1, DNM1, GALNT18, TH, SLC1A4, CCR7, HPX, CYP1A2, SYT5, KLHL1, PLXNB1, SHANK3, TP53, CTSD, SOX11, GATAD2A, HLA-DRB5, KCNA5, IL21R, PPP2R1A, BCL2L11, SYP, STX1A, CTNS, MAP2K2, PRKCG, SIX1, LAMC1, SHH, BMP2K, KCNMA1, P2RX4, SOX3, CCR3, SCN4B, KIF1B, ATG4B, EMX2, TRPV1, NCOR2, NLRP10, NSMF, EEF2, SURF1, CLN8, MGAT5, CSTB, CLCN2, MGLL, SERPINE2, RTN4, OTC, DLX5, CTNNB1, TYROBP, HLA-DQA2, HOXB2, TACC3, NDST1, KCNA1, NGEF, PRKN, PHOX2B, CACNG4, GRIA3, PMP22, NTF3, DNMT1, MARCKSL1, LHX5, CXCL8, GFRA2, DLG4, IL6, NFIA, FOXD4L1, AKT3, FOLR1, NAPA, SELE, KIF17, SEMA4F, RELB, ARFGAP1, EFNB3, BTG2, OPRM1, HUWE1, FOXG1, AP3S2, FGFR1, KCNJ14, GNAI1, VAMP3, PTEN, CYFIP1, SEC13, CPLX3, ESR1, BCL10, GATA3, WNT2, GLI3, FGFR2, SLC1A3
Column: NIHMS1537448-supplement-SI_dataset_2.xlsx-SI_Dataset_S2_MAGMA-neural-gene-Unnamed_37
Caption: of 698 manually curated gene sets with a neural theme (subdivided into eight categories) (**Supplementary Dataset 2**)

Genes (293): LRP2, PHACTR4, STX5, IRAK2, LMO4, KLHL12, TBX1, GSX2, MBD1, SNCA, JAK1, VAMP2, KCNJ10, VIPR2, WNT5A, TNFSF11, CPT1C, GRB2, ATP2B4, MAP3K4, RGS14, NRXN1, TACC2, SLC30A3, UBE4B, GABRQ, LPAR1, GRIA4, NR4A2, PER2, PI4K2A, UQCRQ, SKI, LHX5, DRD3, TRPV1, JPH1, DNAJC30, BBS7, RRAS, KDM2B, NFIB, FOXF1, SLC6A4, KLC1, RTN4R, CSF1, DLX5, SLC18A1, RASD2, CPLX4, L1CAM, GRN, PDYN, UBR3, FGF2, GNAI2, CYP26A1, DKK1, SCYL1, QRFPR, DNM1, SNAP29, TWIST2, RAI1, ILK, KCNJ15, SLC68A1, FYN, ZNF536, ITPR1, KRAS, CHRM1, PFN2, CACNA1B, RASGRF1, FOXC1, LGALS1, ATXN1, LHX1, ESR2, CACNG3, SLC18A3, GNAS, BEST1, DYNC1H1, CHRM2, SLC6A12, KCNF1, PAPSS2, KCNJ13, NOG, PSEN2, KCNMA1, MCPH1, HRH1, EPS8, TP73, KCNK2, KCNN2, ATP11A, STX7, FBXO5, CDK1, ANAPC4, HLA-C, MITF, ZSCAN16, MECP2, CYP2E1, BCORL1, SOX11, STX17, KCND2, BRS3, SLC6A3, NLGN3, LAMA2, NOS1, NECAP2, COMMD3-BMI1, FOXD4L3, RFX5, CLDN4, DLX6, SHANK3, TULP3, WNT2, PRKAR1B, MGAT2, HOXB3, ACKR4, CCR2, RYR3, NSMF, ADAM33, SCN8A, NGF, PTK2B, RYR2, ENTPD1, NDEL1, KCNA2, SLC8A1, PTCH1, KCNMB1, NTRK2, GRIN1, POU3F2, POU4F1, HSPA8, DSPP, NES, BEST2, PCDHB13, OPHN1, SOD1, OGDH, HSPA14, HYDIN, FRMPD4, ARC, CLTC, PMP22, MROH7, ALG2, HEPACAM, NECAP1, GABRG3, GABRA1, DCTN1, SYN1, CACNG4, CMKLR1, MAPK1, DRD2, SLC18A2, ATP1A2, TNFSF15, PDHA1, SGK1, TACC1, ZNF423, SHH, DDR1, IL16, YWHAH, KCNQ4, FGF8, EDNRA, VAMP3, KLK8, CACNA1I, SOS1, CHRNE, TERT, SLC1A4, PROS1, BMI1, ITGA4, MAP4K2, CSPG5, DSCAM, PTPRN2, BAX, PAX6, DISC1, MAPK9, NRG1, PITX3, RAC1, CTSA, CNP, CCR5, SCN1A, YWHAZ, ZNRF1, FGFR3, TMEM126A, JPH4, PSEN1, NRCAM, TYRP1, TPP1, TGFB3, SERPINA6, GDI1, CFL2, CACNG8, CACYBP, SPTBN2, KCTD6, UNC13B, BCKDK, CAMK1, TUBB4A, BLOC1S2, HRG, DLG4, KAT2A, EPHA4, SHANK2, HAPLN1, TYROBP, PPT1, ISLR2, MC4R, SIX1, FZD6, BMPR2, GNB3, ROBO3, TRANK1, AP3S2, NLGN1, HEPH, DNMT3B, CHAT, BTG2, GNAI1, HLA-DQB1, RPGRIP1L, HEXA, P2RX1, PRL, ACTL6B, P2RX5, JAK3, KCNA6, HLA-DRB5, NR2E1, GMPPA, CHRNA7, CAV1, PRKAB1, GIGYF2, CHL1, NCSTN, CTNNA2, GDNF, OPRL1, P2RX4, NMBR, CDK5R1, NETO1, GNG4, EPHB2, GLI3, LRRK2, KCNC3, NAPB, PPP3CA, SLC24A2
Column: NIHMS1537448-supplement-SI_dataset_2.xlsx-SI_Dataset_S2_MAGMA-neural-gene-Unnamed_38
Caption: of 698 manually curated gene sets with a neural theme (subdivided into eight categories) (**Supplementary Dataset 2**)

Paper: PMC6778520 (part 4 of 22)
